Paper: PMC2375033
Gene lists read by software from the paper's tables and supplementary files (Rummagene). Names were converted to human gene symbols, whatever the organism studied; row order is not kept.

Column: gb-2007-8-9-r195-S2.xls-supp2_xls-Unnamed_15
Caption: this paper. Additional data file 1 is a table listing the full set of 41**2**  Additional data file 2Genes presented in this table are homologous to proteins identified as putative or confirmed ciliary or basal body components. They are sorted as follows: a first group of genes with annotated molecular functions, a second group of genes for which homologs in vertebrates have been reported, a third group of genes with no vertebrate homolog. Each category is sorted by the number of studies reporting each gene or its homolog  Click here for file
Genes (417): TM9SF3, NME9, SUGT1, ZNHIT6, MAPRE2, SMC1A, DYNC1LI2, CCDC6, HSPE1, TBCB, DNAAF6, KCNQ5, DRC3, TAGLN2, PLD6, CSNK1A1, MANEA, DCTD, TUB, GDA, PRKAR1A, PACRG, KLC2, CFAP263, RSPH3, PPM1G, NAA40, MPPE1, IQUB, MAT2A, CCT2, DST, PPP2R1A, SMG9, SLC30A1, PCIF1, CEP104, UBE2E2, MORN3, TTC1, IFT52, LCA5, HSP90AA1, EIF4G2, RAB4B, RAN, STOML2, WDR19, LBR, LITAF, YWHAE, WDR35, PFDN2, SEPHS1, ATP6V0D1, TUBA1A, QNG1, DNAI3, PDSS1, SNAP29, ARHGAP32, RFX1, DARS1, NAPB, CDK1, B9D1, ODAD2, GPAM, BBS9, ERP29, CUTC, RCAN1, MAP4K3, NARS2, CCT6A, NME7, CSNK1D, RPS9, TTLL8, TCP1, IFT70B, SKP1, NLRP4, DGKQ, PHF3, ITPR1, ILK, KHSRP, ORAI3, KIF3B, MECR, ORC4, KIF11, ATP6V1B2, CFAP410, BCS1L, RNF146, SMG1, EIF3L, TCF7L2, MAPK15, CCDC170, TSLIG1, SRSF3, CCDC63, MPND, CPAP, GPKOW, CAMK1D, ABCB6, RPL10A, RAB27A, ARID4B, PPIA, EEF2, FBXO3, RAB2A, PRDX5, HCCS, SLC33A1, TM4SF19, CCDC186, FNDC3A, KIF21A, BBS4, GSK3B, DNM1, NR1D2, NCAPD2, TUBB4B, CAPN5, FAIM2, EEF1A2, KCND2, DBH, DLAT, SLBP, GTPBP4, OCA2, CLPTM1L, RBM45, ISYNA1, TEX9, MYH10, MLLT10, PGK1, HUWE1, HSDL1, CTTNBP2NL, KCNJ12, SLC26A11, RAB1B, CDKL5, TXNDC9, DRC4, CAMK2D, ESYT2, PDE1C, CRYAB, SERPINI2, BBS5, PAM, TEKT2, RPL35A, RUVBL1, UXS1, TMEM67, KCNMA1, PDE10A, AHCY, PMM1, MMP24OS, NT5E, KSR2, RCCD1, DNAL4, EIF4A2, DCPH1, TBC1D31, DPY30, DAB2IP, RNF121, MMP14, DRC2, PEDS1-UBE2V1, DNAH9, CLASP2, ADHFE1, MORN4, NUP58, RNGTT, PFAS, STOM, AMDHD2, IFT46, CTR9, ARL3, FARSA, CCT5, RAP2C, EFHC2, SESN1, NUP155, UGDH, EGLN3, TPPP3, NUDT14, STIP1, LRRC57, ANK2, PGM2, ATP6V1E1, CHSY1, ETV1, MARCHF8, LRRC56, HSPA8, GUCY1B1, KDM1A, SOD1, TMEM65, CNDP2, CDC14A, PYROXD1, UBA1, YBX1, DRC1, SEPSECS, RHBG, SEPTIN7, ARID1A, NSD1, METTL26, CC2D2A, CMTR1, MYCBP2, SPEF1, ACTG1, FKBP1A, SRM, PROM1, PAN2, OSCP1, VCP, TENT2, MAF1, DNALI1, TTLL1, TNRC6C, COLGALT2, CFAP36, EXT1, NLK, IGFALS, TMA16, DNAJA1, SULT1B1, DNAJC30, PTRH2, FEZ2, DTWD1, CCT7, SLC20A1, ENKD1, MCM3AP, DNAI2, CCT8, ADH5, LATS2, IFT56, B9D2, GTPBP1, SNX15, TMTC2, OLA1, MCM10, RANGAP1, INPP5A, SP8, FCF1, CEP131, RIBC2, AADAT, CACNB2, DNAH5, CDO1, TTC8, PPP1CC, AK5, MTMR3, DNAH7, TYMS, CAPRIN1, KCTD12, MRPL30, ENDOU, GUCY2F, TFAP2C, CMTR2, MAK, BZW1, IFT38, ESF1, ZFHX4, TSPO, NR2F1, MEGF10, PC, GDI2, EGR1, NBN, CFAP52, CYB5D1, UBE2N, RSPH4A, RARS1, BMPER, ASPG, IFT172, TRAF6, IFT88, PHF14, ARF1, DNAAF11, GUK1, SMC3, NUDT9, TRAM1, RPSA, ACYP1, POC1B, ABCF3, WNK1, CETN2, MYO1D, DARS2, PPM1D, TMTC4, IFT20, AEBP2, KIF2A, SULF2, RTCB, DRC11, IFT80, ARL6, DIP2C, DHX34, SRSF6, GLG1, DNAL1, AMMECR1, NRBP1, PDHB, NOCT, DCPS, AK2, CALM2, CHRNA7, IFT122, KLKB1, FBF1, RPS3, RAB11A, EIF3I, DGKD, TBC1D19, IFT57, PPT1, USP20, NACA, CNOT6, KCNA10, SPRTN, KIFAP3, METTL24, MORN5, UNC119, MLF2, NBEA, RAB7A, TARDBP, NUDC, DYNC2LI1, ADK, KIF16B, RSPH9, DYNLT1, PPA1, CFAP20, ATP2B1, RTRAF, CFAP298, ADRM1, MPPED2, ABCF2, IFT140, UBE2K, DNAI1, BCHE, QTRT2, KPNA5, RIC1, LRRCC1, NGRN, RYR2, ENO2, MOS, RMND1, RPS27L, TARS3, EDF1, DNAAF1, SPTLC1, GCC2, RAB23, DUSP6
